Paper: PMC12322287
Source: Rummagene, which extracts columns of genes from supplementary tables. Genes are given as human symbols even where the study used another organism, and not in the table's order.

Column: 12276_2025_Article_1489.nxml-Table_1-Gene
Genes (5): IL1RAPL1, MAGI2, PLP1, ERBB4, NLGN1
